Source: Rummagene, which extracts columns of genes from supplementary tables. Genes are given as human symbols even where the study used another organism, and not in the table's order.

Genes (5): BDNF, MT-CO2, SLC1A2, TLR3, TLR7
Column: v1.xml-Table_1-Primer; v1.xml-Table_2-Gene; v1.xml-Table_5-Gene

Paper: PMC6541929
